Paper: PMC13226898
Source: Rummagene, which extracts columns of genes from supplementary tables. Genes are given as human symbols even where the study used another organism, and not in the table's order.

Column: mmc2.xlsx-DEGs_Group_1_vs_Control-gene_name
Genes (1151): A1CF, A2M, A2ML1, ABCA8, ABCB7, ABCC3, ABCC4, ABCG2, ABHD18, ABRACL, ABTB1, ACBD4, ACCS, ACE, ACER3, ACKR1, ACP5, ACSBG1, ACSL3, ACTA2, ACTB, ACVR1B, ADA, ADAMTS13, ADAMTS5, ADD1, ADGRL2, ADPRM, AFAP1, AFDN, AFF4, AFG3L2, AFMID, AGBL2, AGFG1, AGO3, AHCY, AIMP1, AKAP1, AKAP8, AKAP9, ALDH18A1, ALDOC, ALG6, ALYREF, AMPH, ANGPTL3, ANKFY1, ANKLE1, ANKRD17, ANKRD28, ANKRD52, ANLN, ANTXRL, AOAH, AOX1, APLN, APOA4, APOB, APOC3, AQP7, ARFGAP3, ARFGEF1, ARHGAP11B, ARHGAP19, ARHGAP27, ARHGAP29, ARHGAP31, ARHGAP35, ARHGAP42, ARHGAP5, ARHGDIB, ARHGDIG, ARHGEF12, ARHGEF18, ARHGEF26, ARID1B, ARMC9, ARPC1B, ARPC4, ARSI, ART1, ARVCF, ASL, ASNS, ASPSCR1, ASS1, ASXL2, ATAD2B, ATAD5, ATG13, ATG2A, ATOH8, ATP11B, ATP13A5, ATP1B3, ATP2B2, ATP6V0A2, ATP7B, ATRX, B2M, BACE2, BARD1, BATF, BATF3, BCLAF3, BGLAP, BHLHE40, BHLHE41, BIN2, BIRC5, BIRC6, BLTP1, BLTP2, BNIP3L, BRCA1, BRCA2, BRD1, BRF1, BRWD3, BTBD9, BUB1, C11orf87, C1GALT1, C2CD4A, C4orf33, C6orf132, C6orf89, CA4, CAPS2, CAPZA1, CARD10, CARMIL2, CARMIL3, CASP1, CASP10, CASP6, CASS4, CAST, CBR3, CCDC14, CCDC15, CCDC186, CCDC50, CCDC61, CCDC78, CCDC85C, CCL19, CCL26, CCM2L, CCNA2, CCND1, CCNE2, CCNG1, CCNI2, CCPG1, CD180, CD1B, CD2, CD24, CD274, CD276, CD320, CD3D, CD48, CD5, CD6, CD8B2, CDC25A, CDC42BPA, CDC45, CDC6, CDC7, CDCA7, CDCA7L, CDCP2, CDK17, CDK2, CDK5RAP3, CDKN1A, CDKN2A, CDKN3, CDT1, CEMIP, CENPE, CENPH, CENPI, CENPK, CENPN, CENPP, CENPQ, CENPS, CENPT, CENPW, CEP128, CEP135, CEP152, CEP55, CEP70, CERK, CFAP210, CGAS, CGRRF1, CHAF1A, CHAF1B, CHD6, CHEK1, CHKA, CHST2, CHST4, CHTF8, CIART, CIDEA, CILP, CIP2A, CIT, CKAP5, CKLF, CKS1B, CLASP1, CLDN12, CLDN3, CLMN, CLSPN, CLTC, CLTRN, CLU, CMPK2, CNBP, CNKSR3, CNOT1, COBLL1, COL13A1, COL26A1, COL4A4, COMTD1, COPS5, COPZ1, CORO1C, CORO7, COTL1, CP, CPEB4, CPNE1, CPSF4, CPT1A, CPXM1, CPXM2, CR1, CR2, CRAMP1, CREB3L2, CRHR2, CRYBG3, CSDE1, CSF2RA, CTNND1, CTSO, CYLD, CYP17A1, CYP1A1, CYP1A2, CYP1B1, CYP26B1, CYP2W1, CYTH3, CYTIP, DCDC2, DCK, DCUN1D4, DDX11, DDX3X, DELE1, DENND1B, DERL1, DES, DGCR8, DHDH, DHFR, DHX37, DIP2B, DIP2C, DKC1, DLG5, DLGAP5, DLL4, DMGDH, DNA2, DNAAF2, DNAJB9, DNAJC22, DNAJC5, DNASE1L3, DNM1, DOK6, DONSON, DOP1B, DPY19L3, DRC4, DSCC1, DTL, DUSP16, DUSP4, DUT, DYNC1H1, E2F1, E2F8, EARS2, ECM1, EDNRB, EEA1, EEF1A2, EFCAB14, EIF2A, EIF2B5, EIF3A, ELK4, ELOVL1, ELOVL2, ENO1, ENPP2, ENPP6, ENTPD4, ENTPD5, EPB41, EPG5, EPHA3, EPRS1, EPS15, EPS15L1, ERC1, ERCC6L, ERI2, ESCO2, ESR1, ESYT2, ETV3L, ETV7, EVA1C, EVI5, EXO1, EXT2, F5, FABP3, FABP7, FAM110B, FAM135A, FAM13A, FAM171A1, FAM177A1, FAM234A, FAM91A1, FANCA, FANCD2, FANCE, FANCG, FANCI, FANCL, FARP2, FBH1, FBXL5, FBXO11, FBXO39, FBXO5, FCGBP, FCHSD2, FCRL4, FEN1, FES, FGF10, FIGNL1, FILIP1L, FLT1, FMO3, FNBP1L, FOXK1, FOXO4, FRMD5, FRMPD2, FRRS1, FRY, FSBP, FTSJ1, FUBP3, FZD5, GAB2, GABPB2, GAL3ST1, GALK1, GAREM1, GAS2L1, GATD1, GBF1, GBP7, GCNA, GDA, GEMIN6, GFOD1, GFRA3, GGACT, GID8, GIMAP1-GIMAP5, GIMAP6, GIMAP8, GINM1, GINS1, GINS2, GIT1, GJA1, GLCCI1, GLG1, GLIPR1, GMPR2, GMPS, GNA13, GNB1L, GNG2, GNG5, GNLY, GNPNAT1, GOLGA2, GOLGB1, GOLPH3L, GP5, GPAT2, GPC5, GPD1, GPR119, GPR132, GPR137C, GPR157, GPR158, GPR171, GPR4, GPX3, GRAMD2A, GRK5, GRM2, GRN, GRPEL2, GSTA4, GSTZ1, GUCY2C, GYPC, GZMA, H2BC17, H6PD, HACE1, HAO2, HASPIN, HAT1, HAUS1, HAUS3, HAUS6, HDAC4, HELLS, HERC1, HHIP, HJURP, HLA-DMA, HLF, HMBOX1, HMGA1, HMGB2, HMGN4, HMGXB4, HNMT, HOMER1, HPF1, HS6ST3, HSD17B13, HSD17B3, HSF2BP, HSP90AA1, HSPA13, HSPA2, HSPA4L, HSPB9, HSPH1, HTR4, HYAL2, IARS1, IDUA, IFI27L2, IFI35, IGBP1, IGF1, IGF2R, IGFALS, IGFBP2, IGLL1, IGSF10, IKBKE, IL12RB1, IL2RG, IL31RA, ILRUN, INHBA, INHBE, INSR, INSRR, IPO7, IQCH, IQSEC3, IRF1, IRF4, IRF5, IRF9, IRS4, ITGA2B, ITGA5, ITGAD, ITIH2, ITPR2, JAK1, JAML, JARID2, JCAD, KANSL2, KAT2B, KAT6A, KCNA3, KCNG3, KDM7A, KIAA0232, KIAA0930, KIAA2013, KIF13B, KIF14, KIF15, KIF24, KIF4B, KIFC2, KLF12, KLF13, KLF8, KLHDC3, KLHL15, KLHL24, KMT2C, KNL1, KNSTRN, KNTC1, KPNA5, LAG3, LARP1, LARP6, LCMT1, LCT, LGALS3, LGMN, LIG1, LIMA1, LIMCH1, LIMS1, LIN37, LIPC, LMNB1, LMTK2, LOXL4, LPAR2, LPGAT1, LPIN1, LPL, LRFN3, LRIG1, LRP1, LRP12, LRP5, LRP6, LRRC8A, LSM7, LTC4S, LTN1, LYG2, MAB21L2, MACC1, MAD2L1, MAML1, MAN1A2, MAN1B1, MAN2B2, MANBA, MAP1S, MAP2, MAP2K6, MAP3K2, MAP3K6, MAP3K7CL, MAP4K4, MAP7D2, MAPT, MARCKSL1, MASTL, MATK, MAU2, MBL2, MBNL2, MBP, MBTD1, MCM10, MCM2, MCM3, MCM4, MCM5, MCM6, MDN1, MED13L, MELK, METRN, METTL25B, MFHAS1, MGAT2, MGAT5B, MGME1, MGST3, MIA2, MIA3, MIB1, MIB2, MINPP1, MIS12, MIS18A, MITD1, MKNK2, MLLT3, MMGT1, MMP16, MMRN1, MMS22L, MOGAT1, MON2, MOV10, MPEG1, MPPE1, MPZL2, MRAS, MRI1, MRNIP, MRPL15, MRPS26, MRPS6, MSH6, MSL1, MSLN, MTBP, MTCH1, MTHFD1L, MTR, MTTP, MXD3, MYB, MYL4, MYL9, MYLK, MYO10, MYO1C, MYO1G, MYOCD, MYOZ3, MZB1, MZT1, N4BP1, N4BP2, NAALADL2, NABP1, NASP, NBAS, NCAPD2, NCAPD3, NCAPG, NCAPG2, NCAPH, NCAPH2, NCOA1, NEB, NEBL, NEDD4, NEDD4L, NELFA, NF1, NFE2L1, NFIA, NFKBIE, NFX1, NHEJ1, NHERF4, NHSL3, NLRC3, NMRK2, NOAZFP, NOTCH2, NOX4, NR1D1, NR6A1, NRXN1, NSMF, NSUN3, NT5M, NTSR1, NUDT4, NUF2, NUP210, NUP210L, NUSAP1, NUTF2, OASL, OBSCN, OCEL1, OGA, OGG1, OLFML3, ORC1, OSCP1, OTOP2, OTOP3, OXR1, P2RX5, P3H3, PABPC1, PAFAH1B1, PAICS, PAPLN, PARP6, PASK, PATL2, PBK, PBX1, PCBD1, PCCB, PCDH19, PCNA, PCNX1, PDCD1LG2, PDE11A, PDE3B, PDE5A, PDE6D, PDK1, PDK3, PDPK1, PDPR, PDX1, PELI2, PELI3, PEMT, PER2, PER3, PEX5L, PFDN5, PGAP1, PGPEP1, PHETA2, PHF13, PHF19, PHOSPHO1, PHPT1, PIK3C2B, PIK3C3, PIK3CA, PIK3R2, PITX2, PIWIL1, PKD1, PKMYT1, PLA2R1, PLCG1, PLIN2, PLIN4, PLIN5, PLK4, PLP1, PLPP3, PLS1, PLXNB2, PLXND1, PNPLA2, PNRC2, POLA2, POLD1, POLD2, POLE, POLQ, PPARGC1B, PPAT, PPIA, PPIC, PPIG, PPM1K, PPP1R1A, PPP1R1B, PRDM8, PRIM2, PRKACA, PRKCH, PRRC2B, PSEN1, PSIP1, PSMC3IP, PSME4, PSPC1, PTH2R, PTMS, PTPN2, PTPRB, PTPRF, PTPRK, PURG, PXYLP1, PYROXD2, QRICH1, RAB11FIP1, RAB11FIP4, RAB24, RAB37, RAB44, RAD23B, RAD51, RAD51B, RAD54B, RAD54L, RAD54L2, RAMP3, RAPGEF5, RASAL3, RASGEF1A, RASSF1, RBL1, RCBTB1, RDH5, RELN, REPS2, RERGL, RFC3, RFC4, RFX5, RGL4, RGS1, RGS19, RGS5, RHOT1, RHPN1, RIF1, RIMBP3C, RIMS2, RMI1, RNASE6, RNF139, RNF169, RORC, RPA2, RPA3, RPL17, RPS6KA1, RPS6KL1, RPSA2, RPTOR, RRM1, RRM2, RRP9, RTEL1, RTKN, RTP2, RUFY4, RXYLT1, SAMD12, SAMSN1, SAP30L, SBDS, SBF1, SBF2, SCG5, SCN4A, SCNN1G, SCRIB, SDC4, SDCBP2, SEC14L3, SEC16A, SEC61G, SECISBP2L, SEL1L, SELP, SEMA3B, SEMA4D, SEMA5B, SEMA6D, SEPTIN5, SESN2, SETD2, SETD7, SETD9, SFT2D2, SFXN1, SH3BGRL3, SH3PXD2B, SH3YL1, SHB, SHC4, SHLD2, SHOC1, SHROOM1, SHROOM2, SKA3, SKAP1, SKI, SLAMF1, SLBP, SLC12A8, SLC15A5, SLC17A9, SLC22A16, SLC22A5, SLC23A2, SLC25A25, SLC25A47, SLC26A1, SLC26A5, SLC2A1, SLC2A5, SLC35E3, SLC37A3, SLC39A9, SLC41A2, SLC44A1, SLC47A1, SLC49A4, SLC4A4, SLC51A, SLC5A3, SLC5A9, SLC60A2, SLC6A12, SLC6A13, SLC6A2, SLC6A9, SLC71A1, SLC75A1, SLC7A11, SLC7A2, SLC9A5, SLCO1B3, SLCO4C1, SLITRK6, SLMAP, SMC2, SMIM3, SMPDL3A, SMPDL3B, SNAP91, SNRPA1, SNRPN, SNX22, SOAT1, SOCS2, SON, SORBS1, SORL1, SPAG5, SPAG6, SPC25, SPECC1L, SPHK1, SPP2, SPPL3, SPTBN1, SRGAP3, SRL, SRPRB, SRSF2, ST3GAL3, STAT2, STC2, STEAP2, STIM1, STIP1, STK39, STK4, STKLD1, STMN1, STOML1, STRN, STX11, SUFU, SUMO3, SUPT16H, SUPT3H, SUPT6H, SUSD1, SUSD6, SYNGAP1, SYT16, SYTL3, SZT2, TAAR1, TAGLN2, TAOK1, TAP1, TAP2, TAPBP, TAPT1, TARP, TBC1D5, TBCCD1, TBCEL, TBKBP1, TBX21, TCAIM, TCEA3, TCF7, TCP11X2, TDP2, TECTA, TENT5C, TERF1, TFCP2L1, TG, TGFBR1, THOP1, THYN1, TIE1, TIMELESS, TJP1, TK1, TM4SF4, TMC6, TMED3, TMEM123, TMEM131, TMEM131L, TMEM167A, TMEM184B, TMEM201, TMEM218, TMEM229B, TMEM245, TMEM258, TMEM53, TMEM70, TMEM86A, TMLHE, TMSB4X, TNFRSF18, TNFSF10, TNKS, TNRC18, TNXB, TOM1, TOM1L2, TOP2A, TOR2A, TP53, TP53INP2, TPGS2, TPH1, TPM4, TPR, TPTE, TRAF3IP2, TRAIP, TRAM2, TRAPPC11, TRHDE, TRIM33, TRIOBP, TRIP12, TRIP13, TRMT1L, TRNAU1AP, TRPC4AP, TRPM3, TSC1, TSPAN17, TSPAN18, TSPAN8, TSPAN9, TSPO, TSTD1, TTC28, TWIST1, TXNDC5, TYMS, UACA, UBAC1, UBB, UBE2L6, UBE2T, UBR1, UBR3, UBR4, UBXN7, UFM1, UGT8, UHRF1, UPF1, UPP2, USH1C, USP24, USP4, USP40, UTP20, VANGL1, VAPB, VDAC1, VIPR1, VIRMA, VPS13C, VPS9D1, VRK1, VSTM2L, VWA8, VWF, WASF2, WASHC3, WDFY2, WDHD1, WDR31, WDR6, WDR72, WDR76, WEE1, WFDC1, WIPI1, WNK1, WWC3, XAF1, XKRX, XNDC1N, XPOT, XRCC5, XRN1, YES1, YME1L1, YOD1, ZBTB10, ZC3H10, ZC3H12D, ZDHHC15, ZER1, ZFAND3, ZFHX3, ZFPM1, ZFYVE1, ZGRF1, ZNF367, ZNF407, ZNF644, ZNF804A, ZSWIM8, ZWILCH, ZZEF1

Column: mmc2.xlsx-DEGs_Group_2_vs_Control-gene_name
Genes (805): AACS, AAMP, AARS1, ABCA12, ABCB1, ABCC4, ABCC8, ABCD3, ABCG5, ABHD12B, ACAA1, ACBD7, ACCS, ACMSD, ACOT12, ACOT8, ACP6, ACSBG1, ACTA2, ACTR1A, ACVR2A, ACY1, ADAM32, ADCK1, ADCY1, ADGRF5, ADGRG1, ADGRL4, ADH1C, ADIPOR1, ADORA2A, ADSL, AGT, AGXT2, AK4, AKAIN1, ALDOC, ALG2, ANGPT4, ANGPTL3, ANKDD1A, ANKRD13D, ANKRD39, ANKRD9, ANO9, AOX1, APBB2, APLNR, APOB, APOC3, APOO, AQP7, ARFGAP3, ARHGAP11B, ARHGEF18, ARHGEF28, ARHGEF9, ARID5A, ART1, AS3MT, ASS1, ATAD2, ATAD5, ATG13, ATOH8, ATP5MC2, ATP5PO, ATP6V0B, ATR, ATRNL1, AXIN2, B2M, BACE2, BAIAP2L2, BAK1, BAMBI, BARD1, BASP1, BBS12, BHLHE40, BHLHE41, BHMT2, BIRC2, BIRC5, BMAL1, BMP4, BMP5, BORCS6, BRCA1, BRCA2, BRIP1, BRWD1, C1QTNF1, C3orf18, C9orf78, CA13, CA4, CACFD1, CACNA1H, CALD1, CARMIL3, CASKIN2, CASP10, CASP14, CCDC14, CCDC77, CCL1, CCL26, CCND1, CCND2, CCNE2, CCNG1, CCPG1, CD2, CD274, CD6, CDC25A, CDC7, CDCA4, CDCA7, CDCP2, CDK2AP1, CDK5RAP2, CDKN2B, CDT1, CEBPD, CELF2, CENPK, CENPQ, CENPS, CENPT, CEP250, CEPT1, CETP, CFAP45, CGAS, CGREF1, CHAF1B, CHEK1, CHIA, CHMP1A, CHRNB3, CHTF8, CIART, CIP2A, CKB, CLCN2, CLOCK, CLSPN, CLU, CLYBL, CMPK2, CNPPD1, CNTN4, COL13A1, COL14A1, COL18A1, COL25A1, COLEC10, COLQ, COMTD1, COP1, COQ10A, COX4I1, COX7A2, CP, CPAP, CPEB1, CPT1A, CPXM2, CRCP, CRLF2, CS, CSF2RA, CTNNB1, CYB5D2, CYCS, CYP17A1, CYP1A2, CYP26B1, CYP2C18, CYP2D6, CYYR1, D2HGDH, DAAM1, DCDC2, DCK, DCLRE1B, DDHD1, DDO, DDX11, DDX3X, DDX5, DDX60, DENND2A, DESI1, DHCR24, DHDH, DHTKD1, DIP2C, DIPK1A, DLAT, DLD, DLL4, DMGDH, DNAJB14, DNAJC17, DOK2, DONSON, DQX1, DRD1, DSCC1, DST, DTL, DTX4, DUSP12, DUSP16, DUSP4, DUSP7, DUT, DYNLT1, DYSF, E2F1, E2F2, E2F3, E2F8, EDA, EDNRB, EEA1, EEF1G, EFHC2, EHD4, EIF2AK3, ELMOD3, ELOVL1, ELOVL2, ELOVL5, EMID1, ENSA, ENTPD4, ENTPD5, EPAS1, EPCIP, EPSTI1, ERCC6L, ERI2, ERRFI1, ESAM, ESCO2, ESR2, EVA1B, EVA1C, EXD3, EXO1, EXOC3L4, EXOC4, EXPH5, F13B, F2RL2, FAAH2, FABP5, FADS1, FAM185A, FAM222A, FAM43A, FANCE, FANCI, FANCL, FBH1, FBLIM1, FBLN1, FBXL4, FCGBP, FDFT1, FDXR, FEN1, FETUB, FGFR3, FGFR4, FHIT, FIGNL1, FIRRM, FKBP10, FLT1, FRK, FRMD8, FRMPD2, FST, FUBP1, G2E3, G6PC1, GABRB2, GAL3ST1, GAMT, GART, GBE1, GBP7, GCLC, GCNA, GDA, GGT7, GINS1, GINS2, GIPC2, GJA3, GJB2, GLCCI1, GLT1D1, GM2A, GPR137B, GPRC5A, GPS1, GPT2, GPX1, GSTA2, GSTA3, GSTA4, GSTO2, GSTZ1, GTF2H4, GYPC, GZMM, HAGH, HAUS3, HECTD2, HELLS, HELZ2, HES4, HGD, HGF, HIGD1C, HIP1, HLF, HMCN1, HMGN4, HOOK1, HPD, HPX, HS3ST1, HSD17B13, HSF2BP, HSPA12A, HSPA2, HUS1, HYI, HYKK, IDH3A, IDO2, IDUA, IFI27L2, IFI6, IGBP1, IGF2BP2, IGF2BP3, IGFALS, IGFBP1, IGFBP3, IGFBP5, IGFBP7, IL13RA1, IL15, IL22RA2, IMP3, INHBA, INTS10, IP6K2, IRS2, ITFG2, ITGA1, ITGA2, ITGA2B, ITGA9, ITIH3, ITPRIP, JAML, JCAD, JCHAIN, KANK3, KCNQ4, KCNT2, KDR, KIAA0753, KIF15, KLHDC8B, KLHL15, KLHL8, KNTC1, KPTN, KRTCAP3, L3HYPDH, LACC1, LAD1, LAG3, LAMP1, LCT, LDB2, LDB3, LEAP2, LHPP, LIG1, LIMA1, LIMCH1, LIPC, LIPI, LIPT2, LONRF1, LPL, LRPPRC, LRRCC1, LY6E, LYPLA2, LYSMD1, LYSMD3, MAB21L3, MAD2L1, MADCAM1, MAFF, MAN1B1, MAN1C1, MAN2A2, MAP3K21, MAPKAPK2, MASTL, MCF2L2, MCM10, MCM2, MCM3, MCM4, MCM5, MCM6, MCPH1, MDH2, MEA1, MEIOB, MELK, MELTF, MFN1, MGAT5B, MGME1, MIS12, MIS18A, MMP16, MMP2, MORN4, MOV10, MPC1L, MPEG1, MRAP, MRE11, MRNIP, MRPL13, MSH6, MSL1, MSL3, MSRB1, MT-ND4L, MTR, MX1, MYB, MYBPC2, MYC, MYO10, MYO16, MYO1C, MYO7A, N4BP1, NAAA, NABP1, NAV2, NBN, NCAPD2, NCAPG2, NCAPH2, NCOA7, NDUFA5, NDUFAF3, NDUFAF8, NDUFC2, NDUFS7, NEDD4, NFIA, NHERF2, NID2, NKTR, NMRAL1, NMRK2, NMT2, NOB1, NOTCH2, NOX4, NPAS2, NR1D1, NR1D2, NRTN, NT5C1B, NT5M, NUDT15, NUDT8, NUP210L, OASL, OAT, OLFML2A, OLFML2B, ONECUT1, OPN3, OTOP2, P2RY13, P2RY6, P3H2, P3H4, PAICS, PALLD, PAPLN, PAPSS2, PAQR7, PARD6B, PARP12, PARP14, PARP9, PATL2, PCDH19, PCDH7, PCDHGC3, PCGF6, PCNA, PCSK2, PDCD1, PDCD4, PDE11A, PDHB, PDPN, PDXK, PDXP, PECR, PEMT, PER2, PER3, PEX11A, PEX5L, PFKFB1, PGAP6, PHACTR2, PHF19, PHKG1, PHLDB2, PHOSPHO1, PID1, PIGY, PIK3C3, PIM3, PLAT, PLCD4, PLK4, PLS1, PM20D1, PM20D2, PMM1, PNPLA3, PNPLA7, POLA1, POLE, POSTN, POT1, PPA1, PPAT, PPDPF, PPM1E, PPM1K, PPP1R17, PRPS2, PRR14L, PRSS23, PRTFDC1, PRTG, PSEN1, PSMC3IP, PSTPIP1, PTDSS1, PTGDS, PTGER4, PTK2B, PTPN1, PTPRB, PTPRK, PTTG1IP, PYM1, PYROXD2, RAB23, RAB33B, RABL2A, RAD51, RAD51B, RAD52, RAD54B, RAD54L, RAD54L2, RAMP3, RAPGEF4, RASA4B, RASD2, RASGRP3, RBBP8, RBL1, RBP4, REDIC1, RELN, RERE, RFC4, RHOBTB1, RIF1, RIMBP2, RIMS2, RNASE6, RNF130, RNF152, RNF213, RPA1, RPL38, RPTOR, RTEL1, SAMD11, SAMHD1, SAMSN1, SARDH, SARS1, SCLT1, SDC1, SDCBP2, SDS, SEBOX, SEC61G, SELENOW, SEMA3B, SEMA5B, SEPTIN5, SERPINA10, SETD7, SFRP1, SFT2D1, SFT2D3, SGO2, SH2D4A, SH2D6, SH3RF1, SHLD2, SHOC1, SHROOM1, SHROOM4, SIX1, SKA3, SLAMF8, SLBP, SLC16A10, SLC16A13, SLC19A1, SLC20A1, SLC22A15, SLC22A5, SLC23A2, SLC23A3, SLC25A16, SLC25A3, SLC25A30, SLC25A33, SLC25A4, SLC25A47, SLC25A5, SLC25A6, SLC26A2, SLC2A1, SLC2A2, SLC2A5, SLC30A10, SLC31A1, SLC35A3, SLC41A2, SLC41A3, SLC44A1, SLC51B, SLC6A12, SLC6A14, SLC6A9, SLC7A10, SLCO1A2, SLCO1B3, SLF2, SMARCAL1, SMG8, SMOC2, SMOX, SMPDL3A, SNAPIN, SNTA1, SNX11, SOD2, SPINK5, SPNS2, SPOCK2, SPPL3, SPRY3, SPTB, SRGAP3, ST3GAL5, ST6GAL1, ST6GALNAC2, STAT1, STC2, STK25, STMN3, STOML3, STS, STYK1, SUCLA2, SULT1B1, SYBU, SYNPO, TAAR1, TAC3, TANGO2, TAP1, TAP2, TAPT1, TARS2, TBCA, TBL1XR1, TBX1, TBX3, TDO2, TEK, TERF1, TERF2, TESC, TF, TG, THEM4, THNSL2, TICAM1, TIMELESS, TIMM17B, TINAGL1, TJP3, TKTL1, TM4SF4, TM6SF1, TMCC2, TMEM168, TMEM17, TMEM204, TMEM41A, TMEM53, TMEM86A, TMEM98, TMPRSS13, TNFRSF8, TNNC1, TNS1, TOPAZ1, TOR2A, TOX3, TP53INP2, TP53RK, TPPP, TPRA1, TRAF3IP2, TRAK1, TRANK1, TRIP13, TRMT9B, TRNP1, TRPM7, TSKU, TUBB2B, TUT4, TXLNA, TXLNB, TXN, TXNDC15, TXNDC16, UBE2H, UBE2L6, UHRF1, UPP2, USH1C, USP22, USP4, USP44, VMA12, VWF, WASHC3, WDHD1, WDR37, WDR76, WEE1, WFDC8, WIPI1, XKR9, XPO5, ZBTB14, ZC3HAV1, ZFP36L1, ZNF367, ZNF395, ZNFX1, ZNHIT3, ZRANB3
